Gene lists read by software from the paper's tables and supplementary files (Rummagene). Names were converted to human gene symbols, whatever the organism studied; row order is not kept.

Genes (5): ANXA2 DMAC2 HOMER3 NLRC5 SCFD1
Column: ijgm-17-2967.nxml-Table_2-GeneSymbol

Paper: PMC11244134
